Paper: PMC13130669 (part 2 of 3)
Gene lists read by software from the paper's tables and supplementary files (Rummagene). Names were converted to human gene symbols, whatever the organism studied; row order is not kept.

Column: mmc4.xlsx-Table_S3A-Ma_et_al
Genes (1597): A1CF, AADAC, ABCC3, ABCD3, ABHD11, ABHD17C, ABHD2, ABLIM1, ABLIM3, ACADVL, ACBD3, ACHE, ACO1, ACOX1, ACP1, ACSL4, ACTN4, ADAM10, ADAM9, ADAP1, ADGRG1, ADGRG6, ADI1, ADIRF, ADM, ADRM1, AFDN, AFMID, AGFG1, AGFG2, AGO2, AGPAT2, AGR2, AGRN, AGT, AHCY, AHCYL1, AHNAK, AHNAK2, AIG1, AK2, AK4, AKAP9, AKR1B10, AKR1C1, AKR1C2, AKR1C3, AKR7A3, ALB, ALCAM, ALDH3A2, ALDH3B1, ALDOA, ALG3, ALS2CL, AMBP, AMFR, AMN, ANAPC11, ANG, ANKIB1, ANKLE2, ANKRD10, ANO1, ANPEP, ANXA13, ANXA2, ANXA3, ANXA4, AP1G1, AP1S1, AP3S1, AP4M1, APCS, APEH, APLP2, APOB, APOC1, APOE, APOH, APOL1, APOL2, APP, APRT, AQP3, ARF1, ARF4, ARF5, ARHGAP12, ARHGAP21, ARHGAP29, ARHGAP5, ARHGEF12, ARHGEF35, ARL1, ARL14, ARL2, ARL4A, ARL6IP1, ARMC10, ARPC1A, ARPC1B, ARSD, ASAP2, ASGR2, ASL, ASNS, ASPH, ASPHD1, ASS1, ATF3, ATIC, ATOX1, ATP11A, ATP13A3, ATP1A1, ATP1B1, ATP2A2, ATP5F1C, ATP5F1D, ATP5MC1, ATP5MC2, ATP5MC3, ATP5ME, ATP5MF, ATP5MK, ATP5PD, ATP6V0B, ATP6V1A, ATP6V1C1, ATP8B1, ATRAID, AUP1, AURKAIP1, AZGP1, AZIN1, B3GNT3, B4GALT1, B4GALT5, BACE2, BAD, BAIAP2L1, BAIAP2L2, BANF1, BAZ1B, BCAP31, BCAR1, BCL2L1, BET1, BICC1, BIK, BKGD, BLVRB, BMP2, BMP4, BNIP3, BOK, BOLA1, BPNT2, BRI3, BRI3BP, BROX, BSG, BTF3L4, BUD31, BZW1, C12orf75, C19orf33, C1R, C1S, C1orf122, C1orf198, C1orf35, C2orf72, C3, C4BPA, C4BPB, C5, C5orf15, C5orf24, C6orf132, C8G, C8orf33, CA2, CA9, CAB39, CALB1, CALM2, CALR, CALU, CAMK2D, CAMK2N1, CAMSAP2, CANX, CAPN1, CAPN2, CAPN5, CAPN8, CAPRIN1, CAPS, CAPZA2, CARHSP1, CARMIL1, CAST, CAV1, CAV2, CBR4, CBX3, CCDC124, CCDC50, CCDC6, CCDC68, CCDC9B, CCL20, CCN1, CCND1, CCNY, CCT3, CCT4, CCT6A, CD151, CD24, CD2AP, CD46, CD47, CD59, CD63, CD9, CDA, CDC34, CDC42BPA, CDC42EP1, CDCP1, CDH1, CDH2, CDK14, CDK16, CDK2AP2, CDK6, CDKN2A, CDR2L, CDS1, CEACAM6, CEACAM7, CEBPB, CEBPD, CEBPG, CELF1, CENPV, CEP15, CERS2, CERS6, CES1, CETN2, CFAP97, CFB, CFD, CFDP1, CFH, CFI, CFTR, CGN, CHCHD10, CHCHD2, CHCHD5, CHI3L1, CHLSN, CHML, CHMP1A, CHMP2A, CHMP3, CHMP4B, CHMP5, CHP1, CHPF, CHPT1, CHRDL2, CIAO2B, CISD3, CITED4, CKAP4, CKB, CKS1B, CLCN3, CLDN1, CLDN10, CLDN12, CLDN15, CLDN3, CLDN4, CLDN7, CLIC1, CLIC3, CLINT1, CLIP2, CLTA, CLTB, CLTC, CLU, CMTM4, CNFN, CNIH4, CNOT11, CNPY2, COA3, COA4, COA6, COBL, COBLL1, COL17A1, COL27A1, COL6A1, COMMD5, COMT, COMTD1, COPA, COPRS, COPS6, COPS9, COQ9, COX17, COX20, COX4I1, COX5A, COX5B, COX6A1, COX6B1, COX6C, COX7A2L, COX7B, COX7C, COX8A, COXFA4, COXFA4L3, CP, CPB2, CPD, CPNE3, CRABP2, CRB3, CREB3, CRLS1, CRP, CRYZ, CSNK2A1, CSPP1, CST6, CSTB, CTDSPL, CTNNA1, CTNND1, CTSA, CTSD, CTSE, CTTN, CUL4A, CUL4B, CUTA, CXADR, CXCL1, CXCL2, CXCL5, CXCL6, CXCL8, CXXC5, CYB5A, CYB5R3, CYC1, CYFIP1, CYP2C8, CYP3A5, CYP4F3, CYREN, CYSTM1, DAD1, DAG1, DAP, DAPK1, DARS1, DBN1, DCAF6, DCBLD2, DCDC2, DCTPP1, DDAH1, DDR1, DDRGK1, DDT, DDX17, DEFB1, DGAT1, DGUOK, DHCR24, DHRS7B, DKK1, DMKN, DNAH14, DNAJB11, DNAJB2, DNAJC10, DNAJC22, DNAJC3, DNPH1, DOCK5, DOK4, DPCD, DPM3, DSC2, DSEL, DSG2, DSP, DST, DSTN, DUSP23, DUSP6, DYNC1I2, DYNC1LI2, DYNC2I2, DYNLL1, DYNLRB1, DYNLT1, EBAG9, EBPL, ECH1, ECHS1, ECI1, EDN1, EEF1D, EFNA1, EFNA5, EFNB2, EGFR, EGLN1, EGLN3, EHBP1, EHBP1L1, EHF, EI24, EIF2S2, EIF3A, EIF3B, EIF4EBP1, EIF4G1, EIF5B, EIF6, ELF3, ELMO3, ELOB, ELOC, ELOVL7, EMP1, EMP2, ENAH, ENO1, ENO2, ENTPD6, ENY2, EPCAM, EPHA2, EPHB4, EPHB6, EPHX1, EPN1, EPPK1, EPRS1, EPS8, EPS8L1, EPS8L2, EPS8L3, ERBB3, ERBIN, ERGIC1, ERGIC3, ERLEC1, ERLN, ERO1A, ERRFI1, ESRP1, ETFB, EZR, F11R, F12, F2RL1, F3, F5, FA2H, FAAP20, FAM120A, FAM168B, FAM174C, FAM199X, FAM3B, FAM3C, FAM50A, FAM91A1, FARP1, FAT1, FBXO2, FCHO2, FDCSP, FDPS, FERMT1, FGA, FGB, FGD6, FGFR2, FGFR3, FGFR4, FGG, FGGY, FGL1, FHL2, FIBCD1, FIS1, FKBP2, FKBP4, FKBP9, FLNA, FLNB, FLRT3, FMNL2, FN1, FNBP1L, FNDC3B, FNDC4, FNIP2, FOXA1, FSTL3, FTH1, FUNDC2, FXYD2, FXYD3, FZD5, FZD6, GABARAPL2, GABRE, GABRP, GADD45GIP1, GAL3ST1, GALE, GALNT1, GALNT3, GAMT, GAPDH, GATAD1, GATM, GBE1, GC, GCLC, GCLM, GCSH, GDA, GDF15, GET1, GFPT1, GFUS, GID8, GIGYF1, GIPC1, GJB1, GLS, GMNN, GNB2, GNG12, GNG5, GOLGA3, GOLM1, GOLM2, GOLPH3, GOLPH3L, GOLT1A, GPAA1, GPC1, GPI, GPRC5A, GPRC5C, GPX2, GPX4, GRB10, GRINA, GSE1, GSTP1, GTF2I, GUK1, GULP1, H1-0, H1-2, H2AC25, H2AC6, H2AJ, H2BC21, H3-3A, HABP2, HACD2, HACD3, HAGHL, HDGF, HDLBP, HEBP2, HES1, HES4, HGD, HHEX, HIBADH, HIGD1A, HINT1, HM13, HMGA1, HMGA2, HMGCS1, HMGN3, HNF1B, HNF4A, HNF4G, HNMT, HNRNPU, HOOK1, HPGD, HPN, HRAS, HS3ST1, HSBP1, HSBP1L1, HSD17B10, HSD17B11, HSD17B2, HSD3B7, HSF1, HSF4, HSP90B1, HSPA5, HSPB1, HTATIP2, HYOU1, IARS2, ID1, IDH1, IER3IP1, IFI27, IFITM2, IFITM3, IGF2, IGF2BP2, IGF2BP3, IGFBP1, IGFBP2, IGFBP3, IL1RAP, ILF2, IMP4, INAVA, INF2, INSIG2, IPO5, IPO7, IRAK1, IRF2BP2, IRF6, ISOC2, IST1, ITFG1, ITGA2, ITGA3, ITGA6, ITGAV, ITGB1, ITGB4, ITGB5, ITGB6, ITGB8, ITIH2, ITIH5, ITPR3, ITPRID2, ITPRIPL2, JAG1, JOSD2, JPT1, JTB, JUP, KCMF1, KCNK1, KCTD3, KDELR1, KDELR2, KDELR3, KDM5B, KIF12, KIF1C, KIF5B, KIFC3, KLF5, KLF7, KLHL5, KLK1, KLK10, KLK11, KLK6, KNOP1, KRIT1, KRT10, KRT17, KRT18, KRT19, KRT7, KRT8, KRTCAP2, KRTCAP3, KYNU, LACTB2, LAD1, LAMA3, LAMA5, LAMB3, LAMC1, LAMC2, LAMP1, LAMP2, LAMTOR2, LAMTOR4, LAMTOR5, LAPTM4A, LAPTM4B, LBP, LBR, LCN2, LDHA, LDLR, LEMD1, LENG8, LGALS1, LGALS3, LGALS3BP, LGALS4, LGR4, LIPH, LLGL2, LMAN1, LMAN2, LMNA, LMO7, LMTK2, LMTK3, LONP1, LPGAT1, LPP, LRATD2, LRCH4, LRG1, LRPPRC, LRRC1, LRRC59, LSM4, LSM7, LSR, LTAP1, LTBP3, LTBR, LYPD6B, LYPLA1, LYPLAL1, LYZ, MACC1, MACROD1, MACROD2, MAFK, MAGT1, MAL2, MALL, MAN2A1, MANBAL, MANF, MAOA, MAOB, MAP1LC3B, MAP3K1, MAP3K13, MAP4K3, MAP4K4, MAPK1, MAPK3, MAZ, MBNL2, MBOAT2, MCFD2, MCM7, MCRIP2, MDH2, MDK, MEIS2, MELTF, MET, METRN, METTL26, MGAT4B, MGLL, MGMT, MGST1, MGST2, MGST3, MIB2, MICALL2, MICOS13, MIEN1, MIF, MINDY2, MISP, MKKS, MKLN1, MLF2, MLPH, MMP1, MMP14, MMP15, MMP24OS, MMP7, MOB3B, MORF4L2, MORN2, MOSPD3, MPC2, MPLKIP, MPST, MPZL1, MROH1, MROH6, MRPL12, MRPL13, MRPL14, MRPL21, MRPL23, MRPL24, MRPL27, MRPL28, MRPL36, MRPL4, MRPL41, MRPL51, MRPL52, MRPL55, MRPL57, MRPS10, MRPS12, MRPS16, MRPS21, MRPS23, MRPS26, MRPS33, MRPS34, MRPS5, MSLN, MSMO1, MSRB1, MSRB2, MT-ND4L, MT1E, MTCH2, MTCL1, MTLN, MTMR11, MTUS1, MTX1, MTX2, MUC1, MUC12, MUC3A, MUC5B, MUCL3, MVB12A, MVD, MVP, MYC, MYDGF, MYEOV, MYH14, MYL12B, MYO1B, MYO1C, MYO5B, MYO6, MYRF, MZT2A, MZT2B, N4BP2L2, NAA20, NAMPT, NAPRT, NARS1, NAXE, NBL1, NCEH1, NCKAP1, NCOR2, NDFIP2, NDRG1, NDUFA1, NDUFA11, NDUFA13, NDUFA2, NDUFA6, NDUFA7, NDUFAB1, NDUFAF2, NDUFB10, NDUFB11, NDUFB2, NDUFB3, NDUFB4, NDUFB7, NDUFB9, NDUFC1, NDUFC2, NDUFS2, NDUFS4, NDUFS6, NDUFS7, NDUFS8, NEB, NECTIN2, NEDD8, NENF, NET1, NFATC3, NFIB, NFKBIZ, NHERF1, NHERF2, NHP2, NHSL3, NIBAN2, NICOL1, NME1, NME3, NNMT, NOL3, NONO, NOP10, NOTCH2, NOVA1, NPEPPS, NPM3, NPSR1, NPTN, NPW, NQO1, NR2F6, NSMF, NT5C, NT5E, NTHL1, NTPCR, NUCKS1, NUFIP2, NUPR1, OBSL1, OCIAD2, OCLN, ONECUT2, OPN3, ORM1, ORM2, OSBPL2, OSMR, P4HA1, P4HA2, P4HB, PACSIN2, PAEP, PAFAH1B3, PAIP1, PANK3, PARD6B, PARP12, PAWR, PBX3, PCBD1, PCBP1, PCDH1, PCMTD2, PCSK1N, PDAP1, PDCD5, PDIA4, PDIA6, PDLIM1, PDLIM5, PDP1, PDXK, PDZD8, PDZK1, PDZK1IP1, PEBP1, PERP, PFDN2, PFDN4, PFKFB3, PFKP, PGAM2, PGAP6, PGGHG, PGK1, PGLS, PGRMC1, PGRMC2, PHB1, PHC2, PHF14, PHGR1, PHLDA2, PHLDA3, PHPT1, PI3, PIK3AP1, PIN4, PITX1, PKDCC, PKHD1, PKM, PKN1, PKN2, PKP3, PLAAT3, PLAT, PLD1, PLD3, PLEC, PLEKHA1, PLEKHA5, PLEKHA6, PLEKHJ1, PLLP, PLOD2, PLOD3, PLP2, PLPP2, PLS1, PLS3, PLSCR1, PLXNB1, PLXNB2, PMEPA1, PMVK, PNKD, POGK, POGZ, POLD2, POLDIP2, POLR2F, POLR2H, POLR2I, POLR2J, POLR2K, POLR2L, POMP, PON2, POP7, POR, POU5F1, PPDPF, PPIA, PPIB, PPIC, PPP1R13L, PPP1R14B, PPP1R16A, PPP1R35, PPP1R9A, PPP2CB, PPP2R1A, PPP4C, PPP4R3B, PRAP1, PRDX1, PRDX2, PRDX3, PRDX4, PRDX5, PRDX6, PRELID1, PRELID3B, PREPL, PRKAA1, PRKAB2, PRKCI, PRKDC, PROC, PROX1, PRRC1, PRRG1, PRSS22, PRSS3, PRSS8, PRXL2A, PRXL2B, PSCA, PSENEN, PSMA2, PSMA7, PSMB4, PSMB5, PSMB6, PSMD11, PSMD4, PSMD7, PSMD8, PSMG3, PTGDS, PTGES2, PTGES3, PTMS, PTP4A1, PTPN12, PTPRF, PTPRK, PTPRU, PTTG1IP, PUF60, PXMP2, PYCR1, PYGB, QPRT, QSOX1, RAB10, RAB11A, RAB11FIP1, RAB13, RAB17, RAB1A, RAB25, RAB27B, RAB2A, RAB34, RAB4A, RAB5IF, RAB6A, RABAC1, RABGGTB, RAC1, RAD21, RALA, RALBP1, RAMP1, RANBP1, RANGAP1, RAP1GAP, RARRES2, RASAL2, RASEF, RASSF7, RBCK1, RBM12B, RBM47, RBM8A, RBP1, RBP4, RBX1, RCN1, RCOR3, RDH10, RDX, REEP3, REEP6, REG1A, REXO2, RHBDD2, RHEB, RHOB, RHOC, RHOD, RIDA, RIF1, RIOK3, RND3, RNF103, RNF128, RNF181, RNF187, RNF19A, RNPEPL1, ROCK2, ROMO1, RPL22L1, RPL26L1, RPL36, RPL37A, RPL8, RPN1, RPN2, RPRD1B, RPS19BP1, RPS26, RRAS, RRBP1, RRP15, RTKN, RTL8A, RTN3, RTN4, RUSC1, S100A1, S100A10, S100A11, S100A13, S100A14, S100A16, S100A2, S100A6, S100P, SAA1, SACK1A, SACK1H, SAP25, SAT2, SCAMP3, SCAND1, SCARB2, SCCPDH, SCD, SCGB3A1, SCGN, SCNN1A, SCOC, SCP2, SCTR, SDC1, SDC4, SDCBP2, SDCCAG8, SDF2L1, SDHAF3, SDHC, SDR16C5, SEC31A, SEC61A1, SEC61G, SEC62, SELENOP, SELENOW, SEMA3B, SEMA3C, SEMA4B, SERF2, SERINC2, SERINC3, SERPINA1, SERPINA5, SERPINA6, SERPINB5, SERPINE1, SERPINE2, SERPINF2, SERPING1, SEZ6L2, SF3B6, SFN, SFT2D2, SFTA2, SGMS2, SH3BGRL2, SH3RF1, SH3YL1, SHARPIN, SHROOM3, SHTN1, SIAH1, SIPA1L2, SKAP2, SLC12A2, SLC12A7, SLC12A9, SLC16A3, SLC1A1, SLC1A5, SLC20A2, SLC22A3, SLC25A13, SLC25A24, SLC25A37, SLC25A39, SLC2A1, SLC34A2, SLC35A1, SLC37A4, SLC38A5, SLC39A1, SLC39A14, SLC39A4, SLC39A6, SLC40A1, SLC44A1, SLC44A3, SLC44A4, SLC4A2, SLC4A4, SLC50A1, SLC52A2, SLC67A1, SLC6A8, SLC75A1, SLC7A1, SLC7A7, SLC9D1, SLCO4A1, SLIRP, SLK, SLPI, SMAD3, SMAD5, SMG5, SMG7, SMIM15, SMIM22, SMIM24, SMIM26, SMIM30, SMS, SMURF1, SMYD3, SNAP25, SNCG, SNORC, SNRPB, SNRPD1, SNRPE, SNRPG, SNX10, SNX7, SOCS6, SOD2, SORBS2, SOWAHC, SOX4, SOX9, SPAG16, SPATA20, SPATS2L, SPHK1, SPINK1, SPINT1, SPINT2, SPON2, SPOPL, SPP1, SPPL3, SPR, SPRR1B, SPRR3, SPTBN1, SPTSSA, SQLE, SQSTM1, SRD5A1, SREK1IP1, SRI, SRP9, ST14, STAP2, STARD10, STAU1, STEAP1, STEAP2, STK24, STK3, STK39, STMP1, STOML2, STRADB, STRN3, STUB1, STX7, STXBP6, SUCLG2, SUCNR1, SUCO, SUDS3, SULT2B1, SUN1, SVIL, SYCP2, SYNGR2, SYPL1, SYT13, SYT8, TACSTD2, TAF6, TAGLN2, TAOK1, TAX1BP1, TBCA, TCEA1, TCEA3, TCEAL4, TCIM, TEAD1, TES, TESC, TFCP2L1, TFF1, TFF2, TFF3, TFG, TFPI, TFR2, TFRC, TGFA, TGM2, TGOLN2, TIMM13, TIMM17B, TIMM8B, TIMP2, TJP1, TJP2, TM4SF1, TM4SF4, TM4SF5, TM9SF2, TM9SF3, TMBIM1, TMBIM6, TMC5, TMCC1, TMCO1, TMED10, TMED2, TMED3, TMED4, TMED7, TMED9, TMEM106B, TMEM120A, TMEM134, TMEM139, TMEM141, TMEM147, TMEM14A, TMEM176A, TMEM176B, TMEM179B, TMEM181, TMEM184A, TMEM191B, TMEM205, TMEM208, TMEM219, TMEM258, TMEM33, TMEM45A, TMEM45B, TMEM54, TMEM59, TMEM87B, TMEM9, TMEM91, TMEM97, TMOD3, TMPRSS2, TMPRSS3, TMPRSS4, TMSB10, TNFAIP2, TNFRSF12A, TNFRSF21, TNNC2, TNNT1, TOB1, TOMM20, TOP1, TOR1AIP2, TP53INP1, TPD52, TPD52L2, TPI1, TPM1, TPRN, TRADD, TRAF7, TRAM1, TRAPPC2L, TRIB1, TRIB3, TRIM28, TRIM29, TRIM4, TRIM47, TRIM54, TRIO, TRIOBP, TRIP10, TRIP6, TRIQK, TRMT112, TRNP1, TRRAP, TSC22D1, TSC22D4, TSG101, TSN, TSPAN1, TSPAN13, TSPAN15, TSPAN3, TSPAN4, TSPAN6, TSPAN8, TSPO, TST, TSTD1, TTLL12, TTYH3, TUFM, TWF1, TXN, TXNDC17, TXNL4A, TXNRD1, UBD, UBE2E3, UBE2H, UBE2M, UBE2Z, UBL5, UBR4, UBXN4, UFC1, UFM1, UGDH, UGT2A3, UGT2B15, UGT2B7, UHMK1, UNC50, UNC5CL, UNC93B1, UPK2, UQCC3, UQCR10, UQCR11, UQCRFS1, UQCRH, UQCRQ, USH1C, VAMP8, VAPA, VARS1, VAT1, VCL, VDAC1, VDAC2, VEGFA, VKORC1, VMP1, VNN1, VPS28, VPS35, VSIG10, VSTM2L, VTN, WASL, WDR13, WDR45B, WDR83OS, WEE1, WFDC2, WSB1, WSB2, WWC1, WWP1, WWTR1, XPO1, XRCC5, YAP1, YBX3, YDJC, YIF1A, YIPF6, YKT6, YWHAE, YWHAG, YWHAQ, YWHAZ, ZC3H11A, ZDHHC4, ZDHHC9, ZFAND1, ZFTRAF1, ZG16B, ZKSCAN1, ZMPSTE24, ZNF117, ZNF281, ZNF593, ZNF655, ZNF664, ZNF706, ZNHIT1, ZNRD2

Column: mmc4.xlsx-Table_S3B-LIHV_gene_set
Genes (1154): ABCA13, ABCA3, ABCC4, ABHD17C, ABLIM1, ABO, ABR, ABRACL, ACACA, ACOT11, ACSF2, ACSL5, ACTBL2, ADAM15, ADARB2, ADCY10, ADCY5, ADGRF1, ADGRG1, ADPRHL1, ADRA2C, AFAP1L2, AFDN, AFF3, AGAP4, AGAP9, AGBL3, AGFG2, AGR2, AGR3, AHCYL2, AHRR, AIG1, AKR1B15, AKR1E2, AKR7L, ALDH3A1, ALDH3A2, ALDH3B2, ALOXE3, ALPK3, ALPP, AMH, AMIGO2, ANK1, ANKDD1B, ANKFN1, ANKRD65, ANXA1, ANXA10, ANXA13, ANXA9, AOC1, AP1M2, AP1S3, AP3B2, AP3M2, APLP1, APOBEC1, APOL2, AQP4, AQP5, ARHGAP26, ARHGAP27, ARHGAP32, ARHGAP40, ARHGEF4, ARHGEF5, ARL4D, ARSD, ASAP2, ASPHD2, ATAD3C, ATF7IP2, ATP1A1, ATP2C2, ATP6V0E2, ATP6V1C2, ATP8B1, B3GAT1, B3GNT3, B4GALNT2, B4GALNT3, B4GALNT4, BACE2, BAG1, BCAR3, BCAS1, BCL2L10, BCL2L14, BCL2L15, BCO1, BDKRB1, BEGAIN, BEST3, BEX2, BEX3, BICC1, BICD1, BIK, BKGD, BNIP5, BPIFB1, BSN, C11orf52, C12orf56, C19orf33, C1QL3, C5orf63, C6orf132, C8orf88, C9orf152, CA12, CA13, CABLES1, CACNA1D, CACNB1, CACNG6, CALB1, CAMK2N2, CAND1, CAPG, CAPN13, CAPN8, CAPN9, CARD14, CASZ1, CATSPERG, CATSPERT, CCDC144A, CCDC158, CCDC74A, CCDC74B, CCDC9B, CCL24, CCND3, CCT2, CCZ1, CCZ1B, CD109, CD40, CD55, CD59, CD70, CDA, CDC20B, CDC42EP2, CDC42EP5, CDCP1, CDH12, CDH24, CDH3, CDK19, CDK5R1, CDKL2, CDKL4, CDR2L, CEACAM5, CELF4, CELF5, CELSR3, CERS2, CES2, CFAP251, CFAP92, CGAS, CGB5, CGB7, CGB8, CHD1L, CHD3, CHST13, CHST9, CIART, CIB2, CIDEB, CITED4, CKLF, CKMT1A, CKMT1B, CLCF1, CLCN5, CLDN10, CLDN14, CLDN3, CLDN6, CLDN9, CLIC3, CLIP2, CLIP4, CLSTN1, CLVS1, CLYBL, CMSS1, CMTM3, CMTM7, CMTM8, CNKSR1, CNNM1, COL17A1, COLGALT2, CORO2A, CPEB2, CPM, CPNE4, CPQ, CPSF6, CRHR1, CRHR2, CRIP3, CRMP1, CRYAB, CRYM, CSGALNACT1, CST6, CT83, CTNND2, CTPS1, CTSE, CTTNBP2, CXCL1, CXCL16, CXCL17, CXCL3, CXXC5, CYB5R2, CYB5R5, CYFIP2, CYP19A1, CYP24A1, CYP27C1, CYP2S1, CYP3A7, CYP4X1, DACT2, DBNDD2, DCAF6, DCBLD1, DCBLD2, DCDC2, DCPS, DDX3Y, DDX43, DECR1, DEFB1, DGKA, DHRS9, DHX32, DIRAS1, DISP2, DLEC1, DLEU7, DLG3, DLX3, DLX6, DMTN, DNAAF3, DNAJA4, DNAJB1, DNAJC6, DNALI1, DNER, DOCK3, DOCK5, DPP10, DQX1, DRC8, DRD1, DSCAML1, DSEL, DSG3, DTNA, DTX2, DUSP23, DUSP6, DZIP1, EBP, ECHDC2, ECHDC3, ECI2, EDA, EDAR, EFCAB6, EFNA5, EFNB1, EGLN1, EHBP1, EHBP1L1, EIF1AY, ELK4, ELOVL7, EMP3, ENAH, ENC1, ENDOD1, ENTPD3, ENTREP2, EPB41L4A, EPHA1, EPHA2, EPHA6, EPHX1, EPHX3, EPHX4, EPS8L1, ERAP2, ERICH5, ERN2, ERP27, ESRP1, ESRRG, ETHE1, EVPL, EZR, FAAH2, FAM135B, FAM13A, FAM167A, FAM171A1, FAM3B, FAM3D, FAM50B, FAM81A, FAM8A1, FANK1, FAT1, FAXC, FBXL16, FBXO16, FBXO17, FBXO2, FBXO41, FDFT1, FER1L6, FERMT1, FGF12, FGF13, FGFBP1, FGFR2, FGGY, FHDC1, FIBCD1, FIGNL2, FKBP1B, FLNB, FMNL2, FMO4, FOXD2, FOXL1, FRAS1, FRMD4A, FRMD5, FRS2, FUNDC2, FUT2, FUT3, FUT4, FUT8, FXYD2, FXYD3, G6PD, GABRB3, GAD1, GAL3ST1, GALE, GALNT10, GALNT12, GALNT14, GALNT5, GALNT6, GALNT7, GAN, GCM1, GDA, GDAP1, GIPC2, GJB2, GJB4, GJB5, GLB1L2, GLIS3, GLUD2, GLYCTK, GMNN, GNA15, GNAZ, GOLGA7B, GORAB, GP2, GPAM, GPD1L, GPLD1, GPR137B, GPR143, GPR87, GPRC5A, GPRC5D, GPRIN1, GRB10, GRB14, GRHL1, GRHL2, GRID1, GRIN2A, GRIN2D, GRIP1, GRM5, GSDMB, GSPT2, GSR, GSTM1, GSTM4, GSTO2, GSTP1, GSTT1, GTSF1, GUCA2A, H2BC1, HACD1, HAVCR1, HELB, HENMT1, HEPHL1, HFE, HHEX, HK1, HLA-DRB4, HMGA2, HOMER2, HORMAD1, HOXA10, HOXA13, HOXA5, HOXA6, HOXB7, HOXB8, HOXB9, HOXC10, HOXC4, HOXC5, HOXC6, HOXC8, HOXC9, HPN, HRH1, HUNK, HYDIN, HYI, IER5L, IFNE, IGFBPL1, IGSF11, IKBKB, IL15RA, IL20RA, IL20RB, INPP1, IQANK1, IRAK2, ITGA2, ITGA3, ITGA6, ITGB4, ITGB6, ITGB8, ITIH5, JPH3, JPT1, KATNAL2, KAZALD1, KBTBD11, KBTBD3, KCNF1, KCNH2, KCNH3, KCNK6, KCNN4, KCNQ4, KCTD3, KDM5D, KEL, KIAA1549L, KIF13B, KIF3C, KLC3, KLF4, KLF5, KLHDC7A, KLHL21, KLHL5, KLK1, KLK10, KLK11, KLK5, KLK6, KLK7, KLK8, KRT15, KRT16, KRT17, KRT19, KRT20, KRT6A, L1CAM, L3MBTL4, LAMB3, LAMC2, LAMP2, LAT2, LDAF1, LDOC1, LEMD1, LETM2, LFNG, LHFPL4, LIAT1, LIMA1, LIME1, LIPH, LMO7, LONRF2, LPCAT2, LPCAT4, LPIN2, LRFN1, LRFN4, LRGUK, LRIG3, LRP11, LRP8, LRRC1, LRRC31, LRRC61, LRRC8A, LRRN1, LRRN4, LSS, LTB4R, LY6D, LY75, LYPD3, LYPD6, LYPD6B, M1AP, MAB21L2, MACROD2, MACROH2A2, MAGI3, MALL, MAML2, MAMLD1, MAN2A1, MAP10, MAP2, MAP3K5, MAPK8IP2, MBOAT2, MCU, MDM2, ME1, MECOM, MEIS2, MELTF, MEPE, MFSD6L, MGAT3, MIA, MICAL2, MID2, MINAR1, MITF, MKKS, MKRN3, MLPH, MMP13, MMP24, MMP28, MMP3, MOB3B, MOCS2, MPC2, MPV17L, MRPS15, MSL3B, MSLN, MST1R, MTAP, MTCL1, MTMR11, MTSS1, MUC1, MUC12, MUC16, MUC20, MUC4, MUCL3, MXD1, MYEOV, MYH16, MYO10, MYOF, MYOM3, NAGS, NAIP, NALF2, NAPRT, NCAM1, NCCRP1, NCK2, NDRG4, NDUFAF6, NEB, NECTIN4, NEFL, NEK10, NEK11, NET1, NEURL1, NEURL3, NFIB, NHS, NIBAN2, NIPAL2, NIT2, NKAIN4, NKX3-1, NLGN1, NLGN4Y, NLN, NLRP2, NME5, NMNAT3, NMU, NNT, NOG, NOMO3, NOTCH2, NOVA1, NOXO1, NPC1, NPIPA5, NPM2, NPSR1, NPTX2, NR2F2, NR5A2, NRARP, NRSN1, NRTN, NSUN7, NT5E, NTF4, NUDT4, NUP107, NUP62CL, OCA2, ODAD1, OLFM2, ONECUT1, ONECUT3, OR10Q1, OR10W1, OR2H2, OSBP2, OSBPL10, OSBPL7, OSMR, OVGP1, OVOL1, P3H2, PADI1, PADI3, PAEP, PAK5, PANX2, PAQR5, PARD3, PARP12, PAX8, PAX9, PCCA, PCDH1, PCDHA11, PCDHA12, PCDHAC2, PCDHB11, PCDHB13, PCDHB14, PCDHB16, PCDHB2, PCDHB8, PCDHGA10, PCDHGA11, PCDHGA12, PCDHGA4, PCDHGA5, PCDHGA6, PCDHGA7, PCDHGA8, PCDHGA9, PCDHGB1, PCDHGB2, PCDHGB3, PCDHGB4, PCDHGB5, PCDHGB6, PCDHGB7, PCDHGC4, PCDHGC5, PCLO, PDE1C, PDE5A, PDP1, PDZD8, PDZK1, PECR, PELI1, PER3, PEX5L, PEX6, PF4V1, PFKFB2, PFKM, PFN2, PGBD5, PGC, PGM1, PHACTR3, PHETA2, PHGR1, PHKA1, PHLDB2, PHLPP1, PHYH, PHYHIPL, PIGZ, PIK3AP1, PILRB, PIM1, PITX1, PKHD1, PKM, PKP1, PKP2, PKP3, PLA2G10, PLA2G4A, PLA2G4C, PLAAT2, PLAAT3, PLAC8, PLAU, PLAUR, PLBD1, PLCB3, PLCH1, PLD5, PLEK2, PLEKHG4, PLEKHS1, PNKD, PNMA8A, PODXL2, POLB, POLR2J2, POTEF, POTEM, POU2AF2, PPARG, PPFIA3, PPFIBP2, PPP1R13B, PPP1R1B, PPP1R36, PPP2R2C, PRAME, PREP, PRG2, PRKAB2, PRKCA, PRKCG, PROM1, PROM2, PROX1, PRR15, PRRG1, PRSS21, PRXL2B, PSCA, PSD3, PSG1, PSG4, PSG6, PSG7, PSG8, PSG9, PTGES, PTGS2, PTK6, PTPN13, PTPRN2, PTPRR, PXN, QPCT, QPRT, RAB19, RAB25, RAB34, RAB3IP, RAET1L, RANBP17, RAP1B, RAPGEF5, RAPGEFL1, RARG, RASAL1, RASSF10, RBBP8NL, RBPMS, RDH12, REEP3, REG4, REPS2, RFFL, RGPD2, RHBDL2, RIC8B, RIMKLB, RIMS2, RIN2, RIOK3, RIPK3, RNASE7, RNF182, RNF183, RNF19A, RNF212, RNF39, RPP25, RPS26, RPS4Y1, RPS6KA5, RPS6KA6, RPSA2, RRAGD, RTN4RL1, RTN4RL2, RUNDC3A, S100A1, S100A14, S100A2, S100A3, S100A6, S100P, SACK1A, SACK1E, SACK1F, SAMD12, SATB2, SAV1, SAXO6, SCAMP5, SCAND3, SCEL, SCGB3A1, SCGN, SCNN1A, SCRN1, SDR16C5, SDR42E1, SEC14L2, SEC14L6, SEC16B, SEL1L3, SELENBP1, SEMA6A, SEMA7A, SEPHS2, SERPINA5, SERPINB2, SERPINB5, SEZ6, SFRP5, SFTA2, SGMS1, SH3BP2, SH3RF1, SH3RF2, SIGLEC14, SIGLEC15, SIGMAR1, SIM2, SIRAL2, SIX2, SLC16A1, SLC16A12, SLC16A14, SLC16A4, SLC16A5, SLC17A1, SLC17A3, SLC17A4, SLC20A1, SLC20A2, SLC22A3, SLC22A5, SLC23A1, SLC25A23, SLC25A30, SLC25A33, SLC25A37, SLC26A6, SLC26A9, SLC28A3, SLC2A1, SLC2A10, SLC30A10, SLC35C1, SLC37A4, SLC38A5, SLC39A4, SLC44A3, SLC44A4, SLC45A3, SLC46A1, SLC47A2, SLC4A11, SLC5A9, SLC6A11, SLC6A14, SLC7A4, SLC7A9, SLC9A3, SLCO4A1, SLFN13, SLFNL1, SLITRK5, SMAD5, SMIM22, SMN1, SMN2, SMPDL3B, SMYD2, SNRPN, SNURF, SNX22, SORBS2, SP6, SPACA4, SPAG17, SPDEF, SPESP1, SPIRE1, SPOCD1, SPRR1A, SPRR1B, SPRR3, SPRY2, SPTSSA, SRMS, SSH3, ST3GAL5, ST6GALNAC1, ST7L, STAC, STEAP1, STEAP2, STK31, STMN3, STOX1, STRADB, STX1A, STYK1, SULT1A1, SULT1C4, SULT4A1, SUSD4, SYBU, SYDE2, SYNE4, SYT8, SYT9, SYTL1, TACC1, TACC2, TACSTD2, TALDO1, TANC2, TAX1BP3, TBC1D2, TBC1D3, TBC1D30, TBC1D3F, TBX18, TDRD5, TDRD9, TDRKH, TDRP, TEAD2, TEKT2, TFAP2C, TFCP2L1, THNSL2, THRB, TINAGL1, TJP2, TKT, TM4SF19, TM7SF2, TMC5, TMEFF2, TMEM132A, TMEM150B, TMEM156, TMEM163, TMEM164, TMEM171, TMEM178A, TMEM200C, TMEM25, TMEM72, TMEM92, TMPRSS13, TMPRSS3, TMPRSS4, TMSB4Y, TMTC2, TNFAIP6, TNFRSF10C, TNFRSF6B, TNFSF11, TNFSF13, TNFSF9, TNIK, TNNI1, TNNI2, TNNI3, TNS4, TP53INP1, TP73, TPBG, TPD52L1, TPPP, TPRG1, TPRN, TRABD2B, TRAK1, TRIM16, TRIM2, TRIM29, TRIM31, TRIM36, TRIM7, TRIM72, TRIM9, TRPM4, TRPM8, TSC22D1, TSKU, TSPAN1, TSPAN13, TSPYL5, TTC22, TTC39A, TTYH1, TUBB4A, TUBB6, TUSC3, TYRO3, UBE2U, UBXN10, UGDH, UGT1A10, UGT1A8, UGT2B11, ULBP2, UNC13A, UNC93B1, UPK1B, USH1C, USP44, USP54, USP9Y, UTS2, UTY, VCL, VEPH1, VGLL1, VILL, VPS37B, VSIG10, VSIG10L, VSIG2, VSTM2L, VTCN1, VWA2, VWDE, WASF3, WDR3, WDR91, WFDC3, WNK2, WNK4, WNT10A, WNT7A, WWC1, WWTR1, XK, XKR6, XKRX, XYLB, YBX2, YBX3, ZBTB20, ZC3H12A, ZC3H12C, ZC4H2, ZDHHC1, ZDHHC20, ZFP3, ZFP57, ZFY, ZG16B, ZIC5, ZNF185, ZNF229, ZNF280B, ZNF281, ZNF320, ZNF391, ZNF418, ZNF443, ZNF462, ZNF467, ZNF470, ZNF544, ZNF559, ZNF57, ZNF607, ZNF608, ZNF618, ZNF684, ZNF701, ZNF704, ZNF71, ZNF717, ZNF736, ZNF737, ZNF774, ZNF816, ZNF827, ZSCAN23, ZSCAN31, ZSWIM5

Column: mmc8.xlsx-Table_S7A-symbol
Genes (1150): A2ML1, A4GALT, ABCA13, ABHD17C, ABO, ABTB3, ACER2, ACOT11, ACP3, ACSL5, ACTG2, ADAM12, ADAM19, ADAM8, ADAMTS14, ADGRE3, ADGRF1, ADH7, ADIPOQ, ADIRF, ADM, ADRB1, ADRB3, AFAP1L2, AGR2, AGR3, AGRP, AHCYL2, AHNAK2, AKAP19, AKR7L, ALDH1A3, ALDH3A1, ALDH3B1, ALOX5AP, ALPG, ALPP, ALS2CL, AMIGO2, AMN, AMY1A, ANGPTL4, ANK1, ANKFN1, ANKRD22, ANKRD37, ANKRD40CL, ANO1, ANXA1, ANXA10, ANXA8, ANXA8L1, AOC1, AP1S3, APCDD1L, APOBEC1, APOBEC3A, APOBEC3A_B, APOL1, AQP2, AQP5, AQP6, AREG, ARHGAP23, ARHGAP27, ARHGAP32, ARHGAP8, ARHGDIG, ARHGEF16, ARHGEF4, ARL4D, ARSH, ASPHD2, ATG9B, ATOH1, ATP10B, ATP2A3, ATP2C2, ATP6V0A4, ATP6V0D2, AUNIP, AVIL, AVPR1A, AXDND1, AZU1, B3GALT5, B3GNT6, B4GALNT3, BAIAP2, BARX1, BARX2, BATF, BCAR3, BCAS1, BCAT1, BCL2A1, BCL2L14, BCL2L15, BCO1, BEAN1, BEND6, BHLHE40, BICDL2, BIK, BIRC7, BMP3, BMP4, BMP7, BNC2, BNIP5, BPI, BPIFB1, BTNL3, BTNL8, C11orf86, C12orf56, C19orf33, C1QTNF12, C20orf141, C2CD4B, C5AR1, C6orf118, C6orf15, C7orf57, C9orf152, CA12, CA13, CABP4, CACNA1A, CACNG4, CALB2, CALHM3, CAPG, CAPN8, CAPN9, CAPNS2, CASP14, CASP5, CASR, CASZ1, CATSPER1, CBLC, CCDC181, CCDC190, CCDC83, CCDC88C, CCK, CCL11, CCL13, CCL17, CCL18, CCL24, CCL3, CCL3L1, CCL3L3, CCL7, CCL8, CCNI2, CCRL2, CD109, CD300E, CD44, CD55, CD70, CD82, CD9, CDA, CDC42EP2, CDC42EP5, CDC50B, CDCP1, CDH15, CDH17, CDH26, CDH3, CDX1, CDX2, CEACAM1, CEACAM18, CEACAM3, CEACAM5, CEACAM6, CEACAM8, CEBPE, CELSR3, CEMIP, CEP170B, CFAP157, CFAP299, CFAP45, CFAP73, CGB5, CGB7, CGB8, CHI3L2, CHIT1, CHL1, CHP2, CHRM4, CHRNA7, CHST5, CHST6, CIDEC, CIMIP2C, CKMT1A, CKMT1B, CLC, CLCA1, CLCA2, CLCA4, CLCN1, CLDN18, CLDN4, CLIC3, CLIC5, CLMB, CLMP, CLSTN1, CMTM7, CNGA3, CNIH3, CNKSR1, COL10A1, COL11A1, COL12A1, COL17A1, COL1A1, COL5A3, COL6A1, COL6A3, COL7A1, COLEC12, CORO2A, COTL1, COX6B2, COXFA4L3, CPA4, CPA6, CPNE4, CPXM1, CR1, CRABP2, CRACR2B, CRCT1, CREB3L1, CREG2, CRIP1, CRYBG2, CRYGN, CSF2, CST1, CST4, CST5, CST6, CSTB, CT83, CTSE, CTSK, CTSV, CXCL14, CXCL16, CXCL17, CXCL3, CXCL5, CYP24A1, CYP27C1, CYP2S1, CYP2W1, CYP4B1, CYP4F12, CYSRT1, DACH1, DAPP1, DAW1, DAZ2, DCBLD1, DCSTAMP, DDIT4, DDX53, DDX60L, DEFA1B, DEFA3, DES, DGKA, DHDH, DHRS9, DIO2, DISP2, DKK4, DLEC1, DLX5, DMBT1, DNAH17, DNAH2, DNAH3, DNAJA4, DNAJB13, DQX1, DRC1, DRD1, DRD2, DRP2, DSG3, DTX2, DUOX2, DUOXA1, DUOXA2, DUSP4, DUSP7, DVL1, ECM1, EDN1, EDN3, EFHD2, EFNA3, EFNB1, EFNB2, EGFL6, EGLN3, EGR3, ELAPOR1, ELF5, EMP1, EMP3, ENTHD1, EPHA1, EPHA2, EPHA4, EPHX3, EPHX4, EPN3, EPS8L1, EPSTI1, EPYC, ERBB2, EREG, ERMN, ERN2, ERO1A, ETHE1, EVPL, EVPLL, EXD1, EXTL1, EYA2, EZR, F3, FA2H, FABP2, FABP5, FAIM2, FAM131B, FAM13A, FAM177B, FAM216B, FAM25A, FAM3C, FAM3D, FAM81B, FAT2, FBXO32, FBXO39, FBXW10B, FCAR, FCGBP, FCN1, FCN2, FER1L6, FERMT1, FGD5, FGF11, FGF18, FGF19, FGF23, FGF3, FGF5, FGFBP1, FHAD1, FHL2, FKBP1B, FLNB, FMN1, FOS, FOSL1, FOXC2, FOXD1, FOXL1, FOXQ1, FPR2, FRMD5, FUT2, FUT3, FUT8, FUT9, FXYD3, G0S2, GABRP, GAL, GAL3ST2, GALE, GALNT12, GALNT14, GALNT3, GALNT5, GALNT6, GALNT7, GAS2L2, GAST, GATA3, GBP6, GCNT1, GCNT3, GDPD2, GDPD3, GJB2, GJB3, GJB4, GJB5, GJB6, GJC2, GNA15, GPA33, GPR153, GPR15LG, GPR160, GPR68, GPR78, GPR84, GPR87, GPRC5A, GPRC5D, GRAMD2A, GREM1, GRHL1, GRHL3, GRIN2D, GSC, GSDMB, GSDMC, GSTP1, H1-3, H2BC14, H2BC9, H3C7, H3C8, HAS3, HBEGF, HCAR1, HCAR2, HCAR3, HEPACAM2, HEPH, HEPHL1, HES2, HHIP, HHLA2, HK2, HK3, HLA-G, HMGA2, HOXA10-HOXA9, HOXB2, HOXB3, HOXB5, HOXB6, HOXB7, HOXB8, HOXB9, HOXC10, HOXC11, HOXC5, HOXC8, HPDL, HPGD, HRH1, HS3ST2, HS3ST3A1, HSPA1B, HSPA6, HTR1B, HTR1D, HTR3A, HTR3E, HTR7, HTRA4, ICAM5, IFI27, IFI44L, IFI6, IFITM1, IFNA13, IFNE, IFNL1, IFNL2, IGF2BP2, IGFBP6, IGFL1, IGFL2, IGFL3, IGSF9B, IHH, IKZF2, IL11, IL17C, IL1A, IL1B, IL1RN, IL20RB, IL36RN, IL37, IL6, INPP4B, INSL4, IRAK3, IRX5, ISG15, ISL1, ITGA2, ITGA3, ITGA6, ITGB3, ITGB4, ITGB6, ITLN1, ITPKA, ITPR3, ITPRID1, IVL, JPH1, JPH2, JPT1, JUP, KANK4, KBTBD12, KCNE1, KCNE2, KCNE3, KCNK1, KCNK10, KCNK6, KCNN4, KCNQ4, KCP, KCTD14, KIAA1549L, KITLG, KLF4, KLF5, KLHDC7B, KLK1, KLK10, KLK14, KLK5, KLK6, KLK7, KLK8, KLRG2, KRT13, KRT14, KRT15, KRT16, KRT17, KRT19, KRT3, KRT34, KRT4, KRT5, KRT6A, KRT6B, KRT6C, KRT7, KRT78, KRT79, KRT81, KRT9, KRTAP2-3, L1CAM, LAMA3, LAMB3, LAMC2, LANCL3, LCN1, LCN2, LDAF1, LEMD1, LFNG, LGALS3, LGALS7, LGR6, LHB, LHX5, LILRA5, LIMA1, LIPH, LIPK, LIPN, LMO7, LMTK1, LPAR5, LPCAT2, LPCAT4, LRRC15, LRRC31, LRRC66, LRRIQ4, LRRN1, LRRTM1, LRRTM3, LY6D, LY6E, LY6G6C, LY6K, LY75, LY75-CD302, LYLDT1, LYPD2, LYPD3, LYZ, MACC1, MALL, MAP3K5, MARCO, MBOAT2, MCEMP1, MDFI, MECOM, MFAP2, MFAP5, MGAT3, MGAT5B, MIA, MICAL2, MIOX, MISP, MKRN2OS, MLPH, MME, MMEL1, MMP1, MMP11, MMP12, MMP13, MMP14, MMP2, MMP28, MMP3, MMP8, MMP9, MNMIP1, MOGAT1, MPO, MPZL2, MRC1, MROH6, MROH7, MS4A8, MSLN, MSMB, MST1R, MTHFD2, MUC1, MUC16, MUC17, MUC2, MUC21, MUC4, MUC5B, MUCL3, MX2, MXD1, MXRA5, MYB, MYBPC1, MYEOV, MYH13, MYH14, MYH16, MYL4, MYO1A, MYO7B, MYOF, MYOM1, MYOM3, MYPN, NAGS, NAV1, NBL1, NCMAP, NDNF, NDUFC2-KCTD14, NECTIN1, NECTIN4, NET1, NFE2, NHERF4, NHS, NIPAL4, NKAIN4, NKX2-1, NKX3-1, NKX3-2, NKX6-2, NMU, NMUR2, NOG, NOX1, NOX5, NOXO1, NPSR1, NR1I2, NRIP3, NRP2, NSG1, NT5E, NTF4, NTMT2, NTNG1, NTSR1, NUPR2, NWD1, NXF3, NXPE2, NYNRIN, OAS1, OAS2, OASL, OBP2A, ODAD1, ODAPH, OLFM4, OLR1, OMP, ONECUT3, OR10A5, OR5P3, OSBPL10, OSBPL7, OSCAR, OSM, OVCH2, OVOL1, P2RY2, PADI1, PAX9, PCDH1, PCDH7, PCP4, PDE4C, PDIA2, PDLIM4, PDPN, PF4, PFKFB4, PGBDF, PGC, PGLYRP3, PHACTR3, PHGR1, PHLDA2, PI15, PIGR, PIK3C2G, PIM1, PIP, PIP5K1B, PITX1, PIWIL1, PKIA, PKP1, PKP3, PLA2G10, PLA2G2F, PLA2G4A, PLA2R1, PLAAT2, PLAAT3, PLAAT4, PLAAT5, PLAC8, PLAG1, PLAT, PLAU, PLAUR, PLBD1, PLCB3, PLCH1, PLCH2, PLEC, PLEK2, PLEKHG5, PLEKHH1, PLEKHN1, PLEKHS1, PLPP4, PLPPR4, PMAIP1, PNMA2, PNMT, PNPLA1, PODNL1, PODXL, PODXL2, POSTN, POU2F3, PPARG, PPBP, PPP1R14D, PPP1R1B, PPP1R36, PRAM1, PRB1, PRB2, PRDM16, PRDM8, PRKCG, PRODH, PROK2, PROM2, PRR15, PRR15L, PRR4, PRR5-ARHGAP8, PRR5L, PRRX2, PRSS1, PRSS2, PRSS22, PRSS3, PRSS33, PRSS41, PRXL2B, PSAPL1, PSCA, PTGES, PTGS2, PTK6, PTPRH, PTPRN, PTPRN2, PTPRR, PTPRZ1, PZP, QPCT, RAB44, RAB6D, RAD51AP2, RAET1E, RAET1G, RAET1L, RAPGEF3, RAPGEFL1, RARRES1, RASSF10, RASSF6, RCN3, REG4, RETN, RFLNA, RFX8, RGS16, RHBDL2, RHCG, RHOF, RIN1, RIPK3, RNASE1, RNASE2, RNASET2, RNF183, RNF186, RNF223, RNF39, ROPN1, ROPN1B, ROS1, RP1, RP1L1, RPS6KA1, RPTN, RRAD, RSAD2, RUNX2, S100A12, S100A14, S100A2, S100A4, S100A5, S100A7, S100A8, S100A9, S100P, SAA1, SAA2, SACK1A, SACK1E, SAMD9, SAXO5, SBSN, SCEL, SCGB2A1, SCGB3A1, SCNN1A, SCNN1G, SCRT1, SCT, SDCBP2, SDR16C5, SEMA3A, SEMA3B, SEMA3C, SEMA4B, SEMA7A, SERPINB1, SERPINB13, SERPINB2, SERPINB3, SERPINB4, SERPINB5, SERPINB7, SERTAD4, SFN, SFRP2, SFTA2, SFTPA1, SFTPA2, SH3BGRL2, SH3RF2, SHC3, SHH, SHISAL1, SI, SIDT1, SIGLEC12, SIGLEC6, SIX1, SIX4, SLAMF9, SLC11A1, SLC15A2, SLC16A1, SLC16A3, SLC16A5, SLC20A1, SLC24A2, SLC25A37, SLC28A2, SLC2A1, SLC2A3, SLC2A5, SLC35D3, SLC38A5, SLC39A2, SLC39A4, SLC44A4, SLC45A4, SLC5A3, SLC6A14, SLC6A20, SLC6A7, SLC7A11, SLC7A4, SLC7A5, SLC7A8, SLC9A1, SLC9A2, SLC9A3, SLC9A4, SLC9B2, SLCO1B3, SLCO4A1, SLITRK6, SLURP1, SMIM5, SMPD3, SMPDL3B, SNCG, SNTN, SNX31, SOCS3, SOX15, SOX2, SOX21, SOX7, SP6, SPACA4, SPDEF, SPINK4, SPINK5, SPINT2, SPMIP6, SPOCD1, SPRR1A, SPRR1B, SPRR2A, SPRR2D, SPRR3, SPTSSB, SRD5A3, SRMS, SRPK3, ST14, ST6GALNAC1, ST6GALNAC2, STAC, STEAP1, STEAP2, STEAP4, STK31, STON2, STRA6, STRIP2, STX19, STX1A, STYK1, SULF1, SULT1B1, SVOPL, SYCP2, SYN2, SYT14, SYT8, SYTL1, SYTL2, SYTL5, TAC1, TAC3, TACSTD2, TBC1D2, TBX18, TBX6, TCHHL1, TCN1, TCP11, TDRD9, TEKT1, TENM3, TFAP2C, TFF1, TFF2, TFF3, TGM4, TGM5, TH, THBD, TINAGL1, TJP3, TLL2, TLX2, TM4SF19, TM4SF20, TMC5, TMC7, TMEM150B, TMEM154, TMEM158, TMEM213, TMEM229A, TMEM40, TMEM92, TMPRSS11E, TMPRSS11F, TMPRSS4, TMPRSS5, TNFRSF6B, TNFSF12-TNFSF13, TNFSF9, TNK2, TNNC1, TNNC2, TNNI2, TNNT3, TNS4, TP63, TPO, TPRG1, TRAK1, TREM1, TRIM16, TRIM29, TRIM31, TRIM54, TRIM7, TRPM4, TRPM5, TRPS1, TSPAN1, TSPAN13, TSPAN2, TSPAN3, TSPAN5, TSPAN8, TTC29, TUBAL3, TWIST1, TXNIP, UBXN10, UCN2, UGT8, ULBP2, ULBP3, UNC13C, UNC93B1, UPK1B, UPK2, UPK3B, USP54, UST, VDR, VGLL1, VILL, VPS37B, VSIG1, VSIG2, VSIG4, VSNL1, VSTM1, VSTM2L, VSTM5, VWA2, VWA3A, VWA3B, VWA5B1, WDR38, WDR86, WFDC10B, WFDC2, WFDC3, WNK4, WNT11, WNT16, WNT2, WNT5B, WNT7A, XAF1, XDH, XK, XKR7, XYLT1, ZBBX, ZBED2, ZBTB7C, ZNF114, ZNF185, ZNF365, ZNF462, ZNF474, ZNF488, ZNF703, ZNF750, ZNF860
